Paper: PMC6889335
Gene lists read by software from the paper's tables and supplementary files (Rummagene). Names were converted to human gene symbols, whatever the organism studied; row order is not kept.

Column: 12859_2016_1298_MOESM5_ESM.xls-fimo_chip-Unnamed_0; 12859_2016_1298_MOESM5_ESM.xls-mcast_chip-Unnamed_0; 12859_2016_1298_MOESM5_ESM.xls-patser_chip-Unnamed_0; 12859_2016_1298_MOESM5_ESM.xls-possumsearch_chip-Unnamed_0; 12859_2016_1298_MOESM5_ESM.xls-comet_chip-Unnamed_0; and 9 more
Caption: rGADEM and ENCODE-ChIP-Seq data. (Complete results for individual PWMs are provided in Additional file **5**)  Evaluation of search tools using PWMs generated from the ENCODE-ChIP-Seq data using rGADEM. Sensitivity, Positive predictive value, Geometric accuracy and False positive rate for the 12 TFBSs that are found in the PAZAR-E dataset. Separate sheets are provided for each of the search tools. (XLS 29.5 kb)
Genes (11): TAL1, NFYA, IRF1, E2F1, ELK4, MAX, STAT1, YY1, GATA3, GATA2, CTCF

Column: 12859_2016_1298_MOESM1_ESM.xls-Sheet1-Unnamed_0
Caption: PAZAR contains **1**  The PAZAR Reference Dataset. Entries from PAZAR, with the numbers of each TFBS that they contain. The spreadsheet also indicates whether the TFBSs are found in JASPAR and/or the ENCODE-ChIP-Seq data. (XLS 54 kb)
Genes (143): PROC, CABLES2, TSLIG1, RNF223, PRDM2, MXRA8, SERINC2, DNAH2, TP73, PADI2, EIF4G3, UGDH, PTPRU, ZBTB17, ERRFI1, AKR1C4, PERM1, KIF1B, TNFRSF8, TMEM51, ATP13A2, CYP7A1, CAMK2N1, ACOT7, TRNP1, HSPG2, CXCL8, PLEKHG5, PDIK1L, ALPL, UBE4B, TNFRSF10B, KIF17, HES4, ECE1, TVP23A, GDAP2, SLC2A2, DNAJC11, SCNN1D, ACTC1, TOP3A, PAFAH2, SNAI1, CHD5, ARID1A, ZCCHC14, HES2, B3GALT6, EFHD2, PEX14, PTAFR, SYF2, GRHL3, RB1CC1, ACTA1, TNFRSF1B, ACTB, NADK, CEP85, NUDC, PTP4A2, STX12, RSRP1, FBLIM1, CDH1, ISG15, MECR, HNRNPR, NMNAT1, UBXN10, PHACTR4, NCMAP, SRSF10, TMEM39B, NHSL3, HTR1D, SAMD11, B4GALT5, MYOM3, EYA3, CENPS-CORT, UBXN11, RPS6KA1, ID3, USP48, SRRM1, CAPZB, CA6, AGRN, VTCN1, ENO1, KLHL21, SLC9A1, KDM1A, LUZP1, E2F2, KAZN, PLA2G2A, PRDM16, SZRD1, SPSB1, CLIC4, IFNLR1, UBR4, DVL1, EPHA2, CAMTA1, DFFB, FHAD1, LAPTM5, SKI, CRIM1, ALDOB, INS-IGF2, SP3, PLA2G2D, FBXO42, DHRS3, TTC34, G6PC1, TAF12, UGT1A6, GNB1, TMCO4, IL10, CELA3B, C1orf159, VPS13D, EPB41, RERE, CELA3A, IFFO2, MTHFR, SLC2A5, ACTRT2, ZNF230, VWA1, TINAGL1, MACO1, PCNA, GJB2, TMEM278

Column: 12859_2016_1298_MOESM2_ESM.xls-fimo_jaspar-Unnamed_0; 12859_2016_1298_MOESM2_ESM.xls-mcast_jaspar-Unnamed_0; 12859_2016_1298_MOESM2_ESM.xls-patser_jaspar-Unnamed_0; 12859_2016_1298_MOESM2_ESM.xls-possumsearch_jaspar-Unnamed_0; 12859_2016_1298_MOESM2_ESM.xls-comet_jaspar-Unnamed_0; and 5 more
Caption: the motif finding methods. (Complete results for individual PWMs are provided in Additional file **2**)  Evaluation of search tools using JASPAR.2010 PWMs. Sensitivity, Positive predictive value, Geometric accuracy and False positive rate for the 14 TFBSs that are found in the PAZAR-J dataset. Separate sheets are provided for each of the search tools. (XLS 31.5 kb)
Genes (13): CTCF, MAX, ESR2, E2F1, STAT1, SP1, ELK4, ESR1, IRF1, GATA2, YY1, GATA3, NFYA
